Paper: PMC6102321
Gene lists read by software from the paper's tables and supplementary files (Rummagene). Names were converted to human gene symbols, whatever the organism studied; row order is not kept.

Column: fninf-12-00053.nxml--Test_name_1
Caption: of BT from the Biospecimen_Analysis_Results.csv file and those populated enough are summarized in Table **2**  List of biomedical tests (BT) included in the PPMI databaseGLT25D1GUSBHNF4AHSPA8LAMB2MON1BPGK1PSMC4PTBP1RPL13SKP1SNCA-007SNCA-3UTRSNCA-E3E4SNCA-E4E6SOD2SRCAPUBCUBE2KWLSZNF160ZNF746PD2 peptoidSerum IGF-1
Genes (18): COLGALT1, UBE2K, ZNF746, PTBP1, SOD2, HSPA8, SKP1, PSMC4, ZNF160, UBC, PGK1, GUSB, SRCAP, WLS, LAMB2, RPL13, MON1B, HNF4A
